Paper: PMC2474668
Gene lists read by software from the paper's tables and supplementary files (Rummagene). Names were converted to human gene symbols, whatever the organism studied; row order is not kept.

Column: den121.nxml--Gene
Caption: array. The expression of each screened gene is shown corrected for β-actin in Table **II**  Extracellular matrix and adhesion molecule mRNA expression in primary human EVT cells studied using PCR arrayCOL1A1FN1THBS1COL6A2COL5A1TIMP1TGFBIMMP2ITGB1CTGFTIMP2COL4A2SPARCCOL12A1CTNNB1CSPG2CTNNA1TNCTHBS2LAMB1MMP1ITGA3ITGB5ITGAVCOL8A1ADAMTS1KAL1COL16A1ECM1ITGA2MMP16SPG7ITGA1ICAM1VCAM1LAMC1SGCEITGA4SPP1THBS3ITGB3MMP13ITGA6COL6A1COL11A1MMP15MMP9NCAM1MMP11CTNND1ADAMTS13ITGA5COL14A1COL15A1LAMA2CNTN1ITGA7ITGB4ITGA8HAS1CLEC3BLAMA3MMP3MMP8MMP10MMP14PECAM1CDH1LAMB3CTNND2MMP7ADAMTS8TIMP3SELEMMP12ITGALITGAMCOL7A1ITGB2LAMA1SELLSELPVTN
Genes (7): ACTB, ITGA1, ITGA5, ITGA6, ITGAV, ITGB1, ITGB4

Column: den121.nxml--Symbol
Genes (83): ADAMTS1, ADAMTS13, ADAMTS8, ANOS1, CCN2, CDH1, CLEC3B, CNTN1, COL11A1, COL12A1, COL14A1, COL15A1, COL16A1, COL1A1, COL4A2, COL5A1, COL6A1, COL6A2, COL7A1, COL8A1, CTNNA1, CTNNB1, CTNND1, CTNND2, ECM1, FN1, HAS1, ICAM1, ITGA1, ITGA2, ITGA3, ITGA4, ITGA5, ITGA6, ITGA7, ITGA8, ITGAL, ITGAM, ITGAV, ITGB1, ITGB2, ITGB3, ITGB4, ITGB5, LAMA1, LAMA2, LAMA3, LAMB1, LAMB3, LAMC1, MMP1, MMP10, MMP11, MMP12, MMP13, MMP14, MMP15, MMP16, MMP2, MMP3, MMP7, MMP8, MMP9, NCAM1, PECAM1, SELE, SELL, SELP, SGCE, SPARC, SPG7, SPP1, TGFBI, THBS1, THBS2, THBS3, TIMP1, TIMP2, TIMP3, TNC, VCAM1, VCAN, VTN
